Paper: PMC3503278
Gene lists read by software from the paper's tables and supplementary files (Rummagene). Names were converted to human gene symbols, whatever the organism studied; row order is not kept.

Column: GRP2012-243524.nxml--Biological_analyses
Caption: As shown in **Table 4**  Studies of molecular biologic diagnosis of pancreatic carcinoma using specimens obtained by EUS-FNAKRASP53Itoi et al. [16]P16SMAD4MUCsS100PDaniel et al. [35]
Genes (5): CDKN2A S100P KRAS SMAD4 TP53
